Paper: PMC9122932 (part 1 of 23)
Gene lists read by software from the paper's tables and supplementary files (Rummagene). Names were converted to human gene symbols, whatever the organism studied; row order is not kept.

Column: 41598_2022_12610_MOESM2_ESM.xlsx-Supplementary_Table_S9-Unnamed_4
Caption: of patients in the BKT cohort are shown in Table 1 and Supplementary Table **S1**  Supplementary Tables
Genes (95): FGF10, CHEK2, DBF4, NDC80, BMP10, PSME3, SGPP2, FGF7, N4BP2L2, CDH13, APELA, FLCN, CIB1, MAPK15, ORC3, DNMT1, ADCYAP1, IL12B, CDK4, KLHL41, B4GALT7, KDF1, CDK2, LSM11, LILRB2, CDH2, CTNNB1, NES, TCIRG1, HPN, HORMAD2, SYCE1L, ARIH2, LMNA, SPINT2, GAPT, DEAF1, KIF20A, CD55, CPB2, CD300A, CDKN1A, OSR1, CLU, FRS2, CDKN1B, YAP1, FEM1B, GLI1, PITX3, OCSTAMP, USH1C, CD24, ATF2, FGFR2, HLA-E, ACE, BTN2A2, SIX2, MSTN, DICER1, E2F7, E2F1, IGF2BP1, ELF4, JAML, CDH3, CHRM1, CEBPB, HUS1B, VAX1, PHB2, KDM5B, AKT3, EBI3, ERBB2, LGALS9B, SIX5, ADA, LILRB1, TAF8, ZMPSTE24, NR2E3, KLLN, ACTR1A, ACVR1C, IL23R, HPSE, EGF, NPM2, EGR1, BCL2L11, DMRT1, FLT3, FLT1

Column: 41598_2022_12610_MOESM2_ESM.xlsx-Supplementary_Table_S9-Unnamed_5
Caption: of patients in the BKT cohort are shown in Table 1 and Supplementary Table **S1**  Supplementary Tables
Genes (120): CTNNA1, YAP1, CYP1A1, RC3H1, CDK4, ELF4, AGTR1, DHFR, PRDM7, CD274, EBI3, ARIH2, RNF212B, SPINT2, FMC1, CDK9, DBF4, HHLA2, TMEM131L, CDK6, PDCD10, CTNNB1, ATF2, FLT3LG, ADCYAP1, RAB10, IL6R, LTBP3, GLI1, CSF1, PRPF19, CDKN1A, CD109, FGF9, NAMPT, CD55, FGFR1, GATA6, RPS6, DVL2, PSMD14, ATXN1L, EGR1, NFIB, BTN2A2, KDM5B, PPP1R10, CDKN1B, OCSTAMP, AKT3, CDH2, PDCD6IP, CDK2, CD24, CERS2, MDK, KDF1, ATF5, AKAP9, TOM1L1, GATA3, CD300A, NDC80, N4BP2L2, COMP, GJA1, IL12B, HPSE, E2F3, LGALS9B, IGF2BP1, MAD2L2, REG3G, FGF2, GREM1, PRDX4, RBPJ, RYK, FGF10, CEP120, PARP3, DUSP1, LGALS9, TOPAZ1, LRRK2, ACE, ETV5, DICER1, EYA1, STOX1, POLD3, HUS1, PLCL2, CDH13, UBE2C, CDH3, CTHRC1, IRF1, PDCD6, OSR1, VAX1, FGFR2, EPHB1, APELA, FLCN, CX3CR1, FBXO4, SGO2, INSL4, EME1, IL18, NKX3-1, GEN1, ACTR1A, GLI2, LSM11, CNMD, AGT, MCM2, DEAF1

Column: 41598_2022_12610_MOESM2_ESM.xlsx-Supplementary_Table_S9-Unnamed_6
Caption: of patients in the BKT cohort are shown in Table 1 and Supplementary Table **S1**  Supplementary Tables
Genes (138): CLU, GLI2, ABL1, PDCD6IP, RIPK3, CSF1R, SBDS, USH1C, E2F1, CYP1A1, ASCL2, DOCK2, CTHRC1, NSUN2, CDH3, ARG2, CDKN1A, CTNNB1, UFL1, SYCE1L, MAD2L1, CX3CR1, APLNR, SPINT2, JARID2, PTGDR2, GPNMB, ATRX, CTNNA1, CALCRL, CSF1, KCNA5, CTNNBIP1, KITLG, KDM5B, CDK5, DUX4, AKT3, VAX1, CD274, CDK4, CREB1, GATA3, TRIB1, FGF2, FGF7, CDH13, NODAL, TMIGD2, GBX2, PARP3, DDX39B, VSTM2A, PDGFB, EFNB2, DAZL, GREM1, PDCD10, ZNF609, B4GALT1, IHH, CERS2, HPN, SERPINB1, GSTP1, FLCN, CTSZ, GPC3, NES, SRSF6, DCT, IL15, CDKN1B, CTLA4, BRD4, ABI1, SERPINF1, ATXN1L, WNT1, ZBTB7B, KDF1, GADD45A, UBE2C, IQGAP3, VAV3, MED1, NUPR1, MYC, LRRC32, HLA-E, PDCD6, EDN1, MCM3, EMX1, NFIB, HES1, CENPF, TACC3, BMP10, GATA2, APELA, SLC11A1, RAD50, DBF4, SMAD4, XCL1, FGFR1, CDK2, GNRH1, FLT3LG, CTDSP2, N4BP2L2, ZNF268, TOM1L1, YAP1, LILRB2, CDCA5, EBI3, DDX3X, TOPBP1, NKX3-1, CDC25A, ACE, OPTN, FBXO5, MOS, SMC4, KLLN, LRP6, APAF1, AR, LHX1, CCN2, RIDA, PSMD14, DAB2IP, SH3RF1, CHEK2

Column: 41598_2022_12610_MOESM2_ESM.xlsx-Supplementary_Table_S9-Unnamed_7
Caption: of patients in the BKT cohort are shown in Table 1 and Supplementary Table **S1**  Supplementary Tables
Genes (141): SIN3A, GLI1, DHX9, MSTN, FLT3LG, PDCD2, MAPK14, MST1, NR4A1, VASH1, AKAP9, ACTR3, CDKN2B, MMP12, DRD2, CDK9, TIGAR, CTDSP2, FBLN1, CDT1, ARG2, IL12B, ABCC4, CREB1, CRY1, NES, CARM1, CHEK1, MEF2C, LRRK2, DACH1, KCNK2, INTU, CD180, ARX, ETV6, RAD50, VAX1, BTN3A1, TNFSF13B, TFDP1, GATA3, INO80, LHX5, FLT1, FOXP3, DCT, MTOR, SKI, PPP2R1A, IL6R, MDK, DDX3X, E2F1, PHB2, IL34, CX3CR1, NR2E3, SIRT2, EAF2, CCND1, FGFR3, BMP4, APELA, CDH13, LHX1, NAMPT, CDKN1B, MCM4, FST, CDC14C, EGFR, PTH, YAP1, FGF4, NF1, SIX2, CDCA5, TGFBR2, WNT2, PDCD6IP, MYC, BOK, CDC25B, FGFR2, PPP1R16B, REG3G, PELO, BTN2A2, LGALS9, PTPN22, IL18, TP53, DMRT1, ISL1, BMPER, SRSF6, GATA6, PDGFB, GHSR, DYNC1LI1, DUX4, UNCX, ACTR1A, CDK2, IL23R, RAD1, HES1, SFRP1, OSR2, CDK5, KLLN, FGF10, E2F4, CDK4, ELF4, IL23A, CD274, ZMPSTE24, XCL1, SHH, NKX3-1, FCGR2B, CDKN1A, GATA1, CHEK2, CTNNB1, PIM1, NUPR1, MEI4, CEBPB, DUSP1, PTN, ERN1, CENPE, MAP2K1, PDGFD, OVOL1, IHH, TOM1L1, FBXO43

Column: 41598_2022_12610_MOESM2_ESM.xlsx-Supplementary_Table_S9-Unnamed_8
Caption: of patients in the BKT cohort are shown in Table 1 and Supplementary Table **S1**  Supplementary Tables
Genes (155): AGTR1, ANKRD2, GLI2, CDKN2B, GREM1, PARP3, VSIR, MAP3K3, HMGB1, IDH2, CTNNA1, ACTR1A, CD81, CCL26, MEI4, RTN4, E2F7, CCNF, ANGPT1, BMP7, GPNMB, TREM2, ETV5, AKAP9, ERBB4, EGFR, LRP2, ITPKB, MECOM, THPO, E2F6, KDF1, LHX5, TNFAIP3, GPC3, CITED1, LIN28A, SYCP2, NANOS2, BMP4, CTDSP2, CDKN1C, CX3CR1, SHH, CDKN1A, MYBBP1A, ACTR2, DCT, FGFR2, SERPINB7, STK11, RAD51C, SOX10, MUS81, EMX2, CD300A, LILRB2, NOTCH1, TNF, SOX9, NR4A1, EVI2B, FZD5, TWSG1, CDK2, HHLA2, PTN, NCAPG2, LGALS9B, CDKN1B, CHRNB2, ADCYAP1, PHB2, IL18, WNT4, DUSP1, CDK4, THOC5, FGF7, PSME3, KLK8, WNT5A, NES, AGT, PER2, MAPK15, MEN1, HLA-E, MCM5, FGFR1, MAP2K2, PCID2, TLR4, SFN, PLK2, PDCD6IP, FOXF1, SMC4, IHH, MAPK14, NPM2, FOXG1, MED1, B4GALT7, ANAPC15, CDK6, WIZ, FLT1, SOX8, PHF14, GHSR, HPGDS, IL1B, MEIS2, TTK, LILRB1, CSF1, AGER, ZBTB7B, CEND1, RASAL3, AGTR2, FOXP2, FOXP3, ODAM, CENPF, IQGAP3, FRS2, ASCL2, CNN1, WNT3, TNFSF18, PDGFRB, TNFRSF13B, APELA, NDC80, IL15, RBPJ, LGALS9, LSM11, BCL2L11, ARG1, FGF2, CDC25C, CD109, EIF4G1, CALCRL, CDH13, CDK3, STXBP4, GATA2, PPARGC1A, FBXO5, FOXN3, DRD2

Column: 41598_2022_12610_MOESM2_ESM.xlsx-Supplementary_Table_S9-Unnamed_9
Caption: of patients in the BKT cohort are shown in Table 1 and Supplementary Table **S1**  Supplementary Tables
Genes (159): GATA3, FRS2, RAB10, CDK6, IL6R, CTNNA1, NF2, BUB1, DUX4, VAV3, FOXG1, IL6, NEK6, THOC1, SRSF6, USH1C, WNT2, APLNR, CDKN2B, XBP1, RNF10, CDK4, PAX7, LHX1, MUSTN1, BCL2L11, HAS2, CDK2, SYCP2, UFL1, IHH, CDKN1B, WNT4, IL18, LYN, CEBPB, DBF4B, TIRAP, SIRT2, E4F1, CSF1R, ATXN1L, WNT7A, JAK2, CTNNB1, CD19, NKX2-5, LEF1, NPR3, IQGAP3, TMEM119, CCL26, E2F1, LRG1, LIF, CD274, TWSG1, RAPGEF1, ABL1, SMO, FBXW7, LSM11, KDF1, CYP1A1, WNT3A, SMC1A, CENPC, KDM1A, HMOX1, YAF2, EPO, ABI1, HORMAD1, IL23A, XCL1, EIF2S2, FBXO5, EIF4G1, BTN2A2, PDCD4, CHEK1, CX3CL1, PPARGC1A, FGF10, KITLG, BMP4, AKAP9, LHX5, ERRFI1, TCIRG1, TP53, SIX5, CEACAM1, EFNB2, MYC, PLK2, PDGFD, LGALS9, CORO1A, FGF9, NDC80, MCM6, ITGA4, FABP7, DACH1, PSMD14, SOX9, ANAPC15, SULF1, SERPINF1, CDC25A, FGF2, MSTN, ISL1, MAPK15, TRIB1, STAG1, OPTN, CFLAR, HMGB1, MAPK8IP1, WT1, PSMB11, GLMN, DRD2, CDK7, TNFRSF21, CYBA, NUGGC, CCND1, SALL4, CDH13, PTCH1, DCT, NOTCH1, TOM1L1, SHH, IGFBP3, FZD3, CDC42, CD24, CLC, AIF1, CHRNB2, DNMT1, ESRRB, WNT5A, HSPA2, PID1, CD300A, MAD2L2, RAD50, LRRK2, PROX1, IL12B, NLRC3, WDR77, PSME3, MKS1

Column: 41598_2022_12610_MOESM2_ESM.xlsx-Supplementary_Table_S9-Unnamed_10
Caption: of patients in the BKT cohort are shown in Table 1 and Supplementary Table **S1**  Supplementary Tables
Genes (140): OTP, IL10, BTN2A2, SMO, PPARD, CTNNB1, TUBB4A, GDF2, VAX1, VAV3, FZD6, RASAL3, MOS, DNA2, PLCB1, BRD4, LTF, CDK9, TMIGD2, SLX4, CARM1, DUX4, BMP4, EGFR, VSIR, BUB1B, NKX2-5, ID2, MEI4, TNFSF13B, SMC2, PTPRN, PDCD6, SIX1, AKT1, EGF, RERE, CEP295NL, CREB1, SHH, CDK2, CTDSP2, HUS1B, IL33, TFDP1, LIMS2, TIRAP, SERPINB7, MCM7, TNFRSF13C, FOXP2, WNT11, APC, CX3CR1, DRD2, CDC7, CDH3, FGFR1, ABCC4, CCAR2, NDC80, MEIS2, PTH, VSIG4, CNMD, CD300A, CHEK2, LTA, PSME3, PDGFB, CDK6, MAD2L2, ATRX, IL15, CCR3, LMNA, IL34, AIF1, FGF8, REG3G, KDM1A, AGT, DDX3X, ASCL2, BMP7, DICER1, LRP5, CCN1, CTDSPL, SKI, IGFBP4, TRIP13, MYOG, GATA1, EMD, APP, DUSP1, FBXO4, FOXE3, KDM5B, RAB10, PIM1, FZD7, AREG, P3H4, FGF9, TRIM71, IL23A, ITGA4, CFLAR, HLA-E, FGF7, DNMT1, GPER1, FCRL3, TREM2, NR4A3, ARID2, BRCA2, AKAP9, PDCD2, FOXP3, ICOSLG, SIRT2, XCL1, CNN1, RREB1, EPHA2, NME6, LDLRAP1, GPX1, SH2B3, EAF2, CDK4, FAP, GJC2, NAMPT, MEF2C, UBXN2B, CDC25B

Column: 41598_2022_12610_MOESM2_ESM.xlsx-Supplementary_Table_S9-Unnamed_11
Caption: of patients in the BKT cohort are shown in Table 1 and Supplementary Table **S1**  Supplementary Tables
Genes (134): TUBB4B, REG1A, MTOR, FGF10, MED1, PSMA8, ZNF703, CENPF, BMP4, LACRT, CDKN1A, TTL, GPER1, PYCARD, BMP7, OTP, IL18, SOX15, IL12B, FTO, PDCD10, STAT5B, WT1, GJA1, LILRB1, AGT, TNFAIP3, INO80, CTNNA1, MEIKIN, LYN, HGF, ILK, LGALS9C, CFLAR, FOXG1, HOXA5, TMIGD2, CDK2, TPR, DUX4, SLC6A4, ANKRD31, GSTP1, PARP3, PSMD14, CYBA, CALCRL, GNAI2, CTDSP2, CTNNB1, SOX9, RIDA, INPP5D, GREM1, MAP3K3, EDN1, GEN1, CDK6, CDC42, PLCB1, KIF20A, EREG, FCRL3, UHRF2, CDC25C, FGFR1, PPARD, NPPC, IGFBP5, SOX10, PRKAR1A, DCT, GPR37L1, PTPRZ1, HINFP, PHF14, ADCYAP1, ITGAV, LRP5, ASPM, VSIR, DDIAS, CEND1, SHH, CDK4, SMAD3, AKT1, HHLA2, NOTCH1, COMT, MYBBP1A, PIM1, MYC, VAV3, STRAP, VSIG4, ARID2, CX3CL1, ESR1, SULF2, GPNMB, MECP2, MKS1, NPM2, LGI4, CENPA, MAPK15, TREX1, STAG3, TNFRSF13C, VAX1, FEN1, WNT3A, EGFR, PALB2, CD109, RC3H1, RBM7, DIPK2A, CX3CR1, FBH1, CTDSPL, SMAD4, TBX5, CARM1, P3H4, FEM1B, HMGA2, TRIM32, PTPRC, FGFR2, PPP1R16B, PSME3

Column: 41598_2022_12610_MOESM2_ESM.xlsx-Supplementary_Table_S9-Unnamed_12
Caption: of patients in the BKT cohort are shown in Table 1 and Supplementary Table **S1**  Supplementary Tables
Genes (125): TNFRSF13C, FGFR2, RORA, HAND2, PRNP, DCTN2, ERBB4, SIX1, MST1, CDKN1B, GATA3, ASPM, PTN, AIF1, PSMD14, GATA2, DRD2, FGF16, TRIB1, SOX8, GNAI3, PLK2, XCL1, OSR2, E2F1, STXBP4, IL33, PTTG2, RGCC, MEI4, PLCB1, EPHB1, NELL1, CENPF, HMOX1, HMGB1, XRCC3, TICAM1, CTLA4, NPM1, CYP1A1, MDK, AGTR1, CTDSPL, EZH2, EIF4G1, RC3H1, NOTCH1, CORO1A, CDH13, SYCP2, LYN, IL23R, SOX9, HBEGF, NPR2, MORC3, LEP, PLK3, MEN1, LTF, HSP90AB1, MEGF10, SLURP1, IGF1, HORMAD1, CERS2, CDH5, IK, SMO, FBXO5, DISC1, MEIOC, ANKRD31, LRRK2, LEF1, CDK3, DUSP10, NDEL1, EFNB2, STAG3, EIF2AK2, MYC, YAF2, CDKN1A, CDK7, LGALS9C, PDGFB, KIF20A, GPNMB, ERN1, CDK6, TNFSF11, TIPIN, ESR1, CITED2, RIPK2, KITLG, PDGFD, CEBPB, SFRP1, CTNNB1, LRG1, BMP7, DAB2IP, STAT1, KDM1A, FGFR1, MMP14, PDGFA, MALT1, FOXF1, RNF10, CLDN1, TOM1L1, PSME3, SPAG5, CENPC, SELENON, CDC26, WNT2, IL15, ACE, FHL1, CDK2AP2

Column: 41598_2022_12610_MOESM2_ESM.xlsx-Supplementary_Table_S9-Unnamed_13
Caption: of patients in the BKT cohort are shown in Table 1 and Supplementary Table **S1**  Supplementary Tables
Genes (129): DIPK2A, PDCD10, NKX3-1, DDX3X, MMP16, CDK2AP2, MYOD1, PDCD4, HES1, CDK4, AIF1, NPM2, LHX5, PTPRK, ZNF268, DISC1, IGF1, PLK4, PTH, E2F7, ATF5, SKI, CENPF, NKX6-1, NDC80, PAXBP1, BMP2, CEP295NL, S1PR1, SMC2, CDK2, DACH1, CDK7, APELA, PDCD1LG2, PRRX1, AICDA, ATRAID, ZFPM2, CDKN1B, CCR3, RIPK3, CEACAM1, CTDSPL, TNFRSF14, TBX5, SHH, GPC3, PPARGC1A, GJA1, ORC3, PBX1, GPR183, FGF10, DCT, DMC1, CHRNB2, INSR, GFI1, WDR13, WT1, IL23A, TRIM71, NFIB, THPO, FGF2, ANKRD17, EEF2, STAT3, GPR37L1, KDF1, GLI3, SDR16C5, GINS4, APOE, POLD3, NF1, IL10, KCNA5, MASTL, CTSZ, OVOL1, NUPR2, TOPBP1, CR2, ASPM, TICAM1, FTH1, CTLA4, IL18, MNDA, CDKN1C, PRDM7, RASAL3, PLK2, PIM1, GPX1, PDCD2, ABCC4, NOTCH2, INTU, ANAPC15, TNFSF13B, HPGD, PDGFRB, ACTR1B, TGFBR2, LRG1, FOXP2, MAD2L1, TMEM119, AGER, ACTR1A, HMOX1, OTP, EML1, DLG1, FLNA, PSMD14, APLNR, RNF212B, RTN4, CHAF1A, NME6, CDKN1A, SERPINB7, STK11, CEBPB, PER2

Column: 41598_2022_12610_MOESM2_ESM.xlsx-Supplementary_Table_S9-Unnamed_14
Caption: of patients in the BKT cohort are shown in Table 1 and Supplementary Table **S1**  Supplementary Tables
Genes (118): POLA2, PAX6, CDKN1B, PHB2, CCN1, EPO, HMGA2, MOS, STAT5B, SFN, YTHDF2, PLXNB1, SNAI2, BAX, CTDSP2, OTP, CCN3, SIX1, AKIRIN1, RC3H1, LIN28A, AKT1, CHEK2, CENPC, NR4A3, CTNNA1, MDM2, IGF2, TERB2, SMC4, CETN2, ERBB2, ECM1, PLCB1, ANG, DHX9, CDKN2B, HOXA5, TP53, JAML, CX3CR1, ZPR1, APOH, CDKN2A, GLI3, HTR1B, DMRT1, ACTR1A, ASPM, BTN3A1, PTCH1, CDK4, REG3A, DMC1, CDC42, CD55, CDKN1A, CARM1, DTL, SYK, TOPBP1, FGF9, ERBB4, WAPL, PDGFA, ETV5, EREG, MTBP, TICAM1, NUDC, HAND2, TOPAZ1, CDK6, CDK2AP2, DAGLB, CFLAR, ID2, CD81, WDR77, PARP3, FBXO4, YAF2, TRIM71, SYCP2, SHH, FBXO5, CYBA, CASP3, FBXL7, PITX2, DAB2IP, WIZ, FOXN3, IHH, DISC1, PSME3, DYNC1LI1, AKAP8, ATM, EDN1, CTDSPL, OVOL1, IRF1, IDH2, TNFSF13B, CNN1, DLG1, SOX10, LILRB1, HEY2, CLCF1, PRKACB, GADD45A, HIF1A, DRD2, TNFAIP3, TIRAP, GIPC1

Column: 41598_2022_12610_MOESM2_ESM.xlsx-Supplementary_Table_S9-Unnamed_15
Caption: of patients in the BKT cohort are shown in Table 1 and Supplementary Table **S1**  Supplementary Tables
Genes (114): PSME4, LDLRAP1, CDKN2B, CCND1, IGFBP2, PAWR, MEGF10, FGF2, STXBP4, AKAP9, P3H4, RIPK3, CHEK1, TUBGCP3, BMPER, FN1, OPTN, ERBB2, MEIS1, CDK2AP2, STAT3, GPER1, ARID3A, CEND1, WNT3A, MDM4, PSME3, MKS1, SLC6A4, PTK2B, ASPM, GPR3, LFNG, CDKN2A, HAS2, ITGAV, TGM1, COPS2, BCL6, CCR3, ID2, CDKN1B, SHOX2, FGF13, CCL26, TGFBR2, GLMN, MYBBP1A, CTNNA1, PRKAR1A, DDR2, EGR3, FBXO5, PLK2, KLF9, FGFR1, IGF1, LILRB1, IL1B, RCC2, AGO3, SIDT2, FCRL3, UHRF2, NUPR1, SHH, XBP1, PRRX1, RC3H1, COMT, ATM, GATA6, ZWINT, NCKAP1L, LCMT1, CDK6, PCM1, KASH5, FOXJ1, FERMT1, SOX11, AGER, CDKN1A, MCPH1, FGF7, NOTCH1, LMNA, EIF2AK2, CEP295NL, TOM1L1, EZH2, RGCC, CTNNB1, KLHDC3, NPAT, PDGFD, PLK4, CTLA4, EGFR, DCT, ARG2, PIM1, ICOSLG, GADD45A, KDF1, DRD3, COX17, GLI3, STAG2, PSMD14, NSMCE2, DISC1, KIF20A, AGT

Column: 41598_2022_12610_MOESM2_ESM.xlsx-Supplementary_Table_S9-Unnamed_16
Caption: of patients in the BKT cohort are shown in Table 1 and Supplementary Table **S1**  Supplementary Tables
Genes (113): CDC14B, PTN, AREG, FGF9, AIF1, FOSL2, MSX1, DUSP3, ERRFI1, IL2, CDKN2B, SDCCAG8, GLI3, ORC1, HORMAD2, DBF4, MYB, DRD2, BMP10, FGF10, AKIRIN1, JUNB, AGTR2, BCL2, STAG3, SIRT6, CDK5, CTSZ, HIF1A, E2F1, MAPK11, CTLA4, CDKN1B, FGFR2, MTA3, TERT, RNF212B, CDKN2A, APPL2, HHLA2, SERPINB7, PAX6, DYNC1LI1, TERF1, TNFSF4, DLG1, MIF, TMEM131L, PDCD4, TNFRSF13C, IQGAP3, SYF2, RAD1, TLR4, STOX1, CKS2, MALT1, CDK2, FGFR1, CTDSPL, PSMD14, CDH13, GSTP1, PKN1, AKAP9, GLMN, FBLN1, BMP2, ABL1, PTPRU, AKT1, GINS1, ANXA1, IGFBP5, CTNNBIP1, EIF2AK2, SIX1, LRP5, VDR, PLK3, CDK2AP2, ANAPC4, DONSON, FEM1B, FCGR2B, POU3F2, SMC2, MEIOC, FOXN3, CD109, ROBO1, SMO, CDKN2C, CFLAR, LGALS9, TUBB4A, ETAA1, ANKRD17, IL6, CD24, CTNNB1, USH1C, ARID3A, UFL1, NR1D1, USP19, MDK, CHEK2, DISC1, EFNB1, SPAG5, GPR183, YAP1

Column: 41598_2022_12610_MOESM2_ESM.xlsx-Supplementary_Table_S9-Unnamed_17
Caption: of patients in the BKT cohort are shown in Table 1 and Supplementary Table **S1**  Supplementary Tables
Genes (114): SMC4, CORO1A, C1QL4, CDK2, HHLA2, TNN, IL4, CDKN2B, HMOX1, PCNA, STXBP4, PDCD6, MTBP, MEGF10, PAXBP1, LIMS2, BMPR1B, ACTR1A, KIF2C, FGFR1, FST, CX3CR1, EPPK1, PTEN, CCR2, BMPR1A, ACTR3, CYBA, PLK4, CDKN1C, MSX1, GLI1, TTK, TERF2, TDRD9, APEX1, CX3CL1, POU3F3, C5AR1, CDKN1B, GNAI2, CDK4, FGFR2, E2F7, DICER1, PTN, TUBB4B, MST1, CNTRL, EGF, IL10, CDK9, VPS4A, FOXG1, MEI1, PPP1R10, E2F4, FBXO43, CPB2, E2F1, RIPK3, EDN1, BMP4, BTK, ZWINT, TSPO, MSX2, APC, CFLAR, PPARGC1A, NME6, LRRC32, PTTG2, CENPC, ELANE, NAMPT, HIF1A, RHOA, MLXIPL, LCMT1, ZBTB7B, REG3G, CTDSPL, RAD51C, RREB1, DBF4, AHR, CDKN2C, CDKN1A, HNRNPU, TMIGD2, FGF10, IL2RA, F3, CDKN2A, NUGGC, AIF1, TSPAN32, WNT3A, OVOL2, PLAG1, AGTR1, CTPS1, LTA, PLK3, FOXJ1, CDC14A, BAD, FOXC1, CDKN2D, GAS6, TP63, FYN, SFRP2

Column: 41598_2022_12610_MOESM2_ESM.xlsx-Supplementary_Table_S9-Unnamed_18
Caption: of patients in the BKT cohort are shown in Table 1 and Supplementary Table **S1**  Supplementary Tables
Genes (115): CASK, OVOL1, ZAP70, IFNG, DBF4B, MYC, CEP295NL, RBP4, CDK6, P3H4, TMEM131L, VSIG4, NGFR, RNF10, SH2B3, GLI1, YAF2, PLK1, SNAI2, TYROBP, CEBPB, CDKN1C, CDKN2D, BMP7, CDKN1A, CDKN2C, THPO, APLNR, BABAM1, CDK7, SIRT6, EDN3, PSMG1, GPR183, DAB2IP, EMX1, LRRC32, PNPT1, TDRKH, MTOR, JAK2, RFWD3, FCGR2B, CNN1, E2F4, CDKN2A, ACE, OSR1, LTF, EPO, FGF2, GLI2, CDKN2B, CFLAR, EP300, KDM1A, CCND1, KIF1A, FGFR2, SGO2, LIG1, BRCA2, ZNF335, RRAGB, BTN3A1, GNAI3, CDK2AP2, CEP120, CDK3, MED1, OCSTAMP, FOXG1, INTU, IL12B, CHEK2, ANXA2, ATXN1L, PTPRN, BMPR2, HORMAD1, GEN1, IL5, EGFR, POLA1, SMO, PLA2G2D, SHH, HUS1B, EREG, NANOS2, GIPC1, PPP1CC, FOXC2, CDH13, ZWINT, HYAL1, DCTN2, MAPK15, TOPBP1, ACTR2, RAD51B, BTN2A2, PSME3, RBPJ, PTN, CNTD1, LTA, CORO1A, UBE2C, IL23A, ATF2, EBI3, SFRP1, DNMT1, LYN

Column: 41598_2022_12610_MOESM2_ESM.xlsx-Supplementary_Table_S9-Unnamed_19
Caption: of patients in the BKT cohort are shown in Table 1 and Supplementary Table **S1**  Supplementary Tables
Genes (108): BTN2A2, MEF2C, M1AP, PMF1, APOD, GOLGA8R, USH1C, OTP, CHEK1, NLRC3, AHR, KCNA5, TOB1, AKAP9, MYC, DAB2IP, DMRTA2, EP300, NFIB, CASP3, GPNMB, PLCB1, PLK2, AGT, CENPF, GPER1, MCMDC2, FGFR1, KDM1A, BACH1, PRKCH, ZMPSTE24, RGCC, SDE2, CDKN3, DEAF1, RRM1, CDKN2C, GADD45GIP1, TWSG1, TNFRSF13B, ZFPM2, IHO1, GPR37L1, CDKN2D, TAFA1, CCND1, ZNF703, SOX9, CERS2, CDK2AP2, CTNNB1, ECM1, MAPK1, SAV1, GLI3, CDK5RAP2, SLC6A4, FOXG1, AKT1, CDKN1A, PRDM7, FOXC1, RIPK2, SPDL1, CNOT1, CDK2, TNFRSF21, MCM2, IKZF3, IL12RB1, GLMN, STC1, ATF2, TRIP13, DBN1, DCT, EGF, CDK5, REG1A, JUN, PSMD14, CDT1, LTBP3, TREX1, CDK4, CDKN2A, SHOX2, TP53, CD300A, CSF1, WNT4, STAT1, SETMAR, IK, STAG3, TNFRSF13C, PDPK1, CDKN2B, ICOSLG, PYCARD, GPR132, COMT, DUX4, WNT1, PAXBP1, SFN, IL7

Column: 41598_2022_12610_MOESM2_ESM.xlsx-Supplementary_Table_S9-Unnamed_20
Caption: of patients in the BKT cohort are shown in Table 1 and Supplementary Table **S1**  Supplementary Tables
Genes (100): DCT, WNT5A, CDKN2C, GSTP1, DLG1, DHFR, CDC7, KHDRBS1, PSME3, HES1, CIT, PDGFA, IL18, TFAP4, CDK2, CTDSP2, ACTR3, TNFRSF13B, TERB2, EGFR, CDH5, CLC, BTN2A2, SIRT2, PSMA8, MAPK14, GHRL, OTP, SFRP1, DMC1, NME6, MAGI2, CDKN1B, CD3E, DONSON, TBX5, HEY2, GNAI2, FAP, SHH, VEGFD, PYGO2, CTDSPL, CCDC88B, ZNF268, GPNMB, CDKN2D, E2F7, CD274, CYBA, MDK, LHX5, PRKCI, ANXA1, TICAM1, HBEGF, CDKN2B, ASPM, IGF1, HAS2, MCM3, GAPT, GADD45A, CNOT6L, GNRH1, LRRC32, EPCAM, IGFBP3, HHLA2, KLHL18, RTN4, NF1, ERN1, PCID2, SIX1, SPINT1, TENM1, HMGA2, CDK2AP2, CDK5RAP2, CDK4, STAT1, AGO4, MAD2L1, SH3RF1, KDM5B, WT1, INSR, FOXC2, CEP43, IL13, EMD, PLK3, STAG2, EGR3, SMARCD3, VSIG4, DRD2, PIWIL2, CARM1

Column: 41598_2022_12610_MOESM2_ESM.xlsx-Supplementary_Table_S9-Unnamed_21
Caption: of patients in the BKT cohort are shown in Table 1 and Supplementary Table **S1**  Supplementary Tables
Genes (98): FRS2, PRRX1, NOTCH1, TBX1, PRDM9, PRAMEF27, SIX5, CNOT1, MYBBP1A, PCID2, CDKN3, PLCG1, CNOT10, KDM1A, ZFPM2, BAX, PROX1, LIN28A, ARX, HMOX1, HAND2, PTTG2, RAD9B, S1PR1, SMARCD3, CDKN1B, BMP4, PLA2G2D, BRD4, DLX5, CD28, USP19, HUS1B, TOPAZ1, EREG, CDK6, ACTR2, LGALS9B, TENM4, CHRNB2, PLXNB2, IGFBP5, PYCARD, DLL4, KITLG, NDC80, MCM4, FGF2, EIF4E, WNT10B, NOP53, IDH2, EPHA2, NME6, FLT4, EFNB2, CDKN2A, CDKN2D, MOS, CETN2, TMIGD2, CHEK2, AGO3, GJA1, RB1, RAD50, NOTCH2, IRF6, APEX1, HMGN5, FOXN3, ARID3A, SIX3, PLK2, CDK3, HMGB1, TSPO, KLHDC3, WDR13, SPC24, CARM1, CLCF1, PTPRC, HIF1A, FANCD2, TGFBR2, CDKN2C, MEF2C, CORO1A, RBM5, EME1, IL23R, FCGR2B, STAG1, AQP1, CDK7, NR2E1, PAWR

Column: 41598_2022_12610_MOESM2_ESM.xlsx-Supplementary_Table_S9-Unnamed_22
Caption: of patients in the BKT cohort are shown in Table 1 and Supplementary Table **S1**  Supplementary Tables
Genes (96): CNMD, CCAR2, SIRT1, HEY2, TIRAP, FOXO1, CDCA5, TGFBR2, DLX6, CTNNBIP1, CKS2, KASH5, TP73, IL10, DISC1, GATA6, CALR, CEP250, ADAM10, AREG, PLK2, HYAL1, RNF41, TP53, ESR1, INSM1, EIF4EBP1, EDN1, IGF1, BTN2A2, RRP8, PLK4, CD300A, IKZF3, CDK9, RRM2, AKT1, ATF2, MEIS2, YTHDC2, AKAP8, EML1, HUS1, CDK4, TNFRSF21, GOLGA8R, CDKN1C, LAMTOR5, SMO, REG3A, PSMD14, ATAD5, NLRC3, GREM1, CITED1, CCND1, EME1, PDGFD, CD274, TEX14, TNF, PAX6, MCM5, TUBGCP2, FGF9, FAM107A, MIF, CD81, IL1B, CDKN2D, RC3H1, KIF20A, JCAD, ZNF385A, LFNG, CDK6, GPNMB, ATM, SGO2, E2F1, DBF4, NCAPD3, PPARG, IL13, MED31, WNT7A, WNT2B, XCL1, BMPR1A, NKX2-5, HPGD, NR4A3, ASPM, CDKN2B, STXBP4, DRD2

Column: 41598_2022_12610_MOESM2_ESM.xlsx-Supplementary_Table_S9-Unnamed_23
Caption: of patients in the BKT cohort are shown in Table 1 and Supplementary Table **S1**  Supplementary Tables
Genes (92): NPM2, PPARG, GADD45A, NES, NDC80, ERN1, CTNNB1, CTDSP2, SMO, JUN, FZD9, PLCL2, STRAP, NFATC2, RINT1, PRPF19, TDRD9, PSME3, CD55, SOX10, DBF4B, IL23A, FAM107A, FGF20, FGFR2, NOTCH1, SGO1, KRT2, ETV6, GLI3, IL12A, TNFRSF21, ROBO1, DCTN3, NKAP, NCKAP1L, KCNA5, ACTR1B, EIF4G1, PHB2, DHRS2, VEGFA, CNOT6L, SPIN1, PSMD14, VSIR, SERPINB7, FLNA, TFDP1, FGF10, IL23R, MEI1, RIPK1, DYNC1LI1, IL6, FCRL3, CALCRL, UBE2B, LIF, DISC1, CDKN1C, MED1, GPNMB, LHX1, EGF, PTN, UBE2C, IGF2, PLA2G2E, MTOR, CHEK2, AKNA, ANXA1, VSIG4, EREG, CDKN1A, MCM6, MAD2L2, PSMG2, AGTR1, CRY1, CTDSPL, SIN3A, SUN1, HTR1B, E2F4, TENM4, BTBD10, WNT5A, CDKN2C, EGFR, CDKN2A

Column: 41598_2022_12610_MOESM2_ESM.xlsx-Supplementary_Table_S9-Unnamed_24
Caption: of patients in the BKT cohort are shown in Table 1 and Supplementary Table **S1**  Supplementary Tables
Genes (94): GPNMB, VEGFA, LIG4, ASCL2, CTLA4, GJA1, CNTD1, CDKN2D, SOX9, EP300, UHRF2, SP1, AKR1B1, WNT2, CDKN2A, TDRKH, MCM7, IGF1, MECOM, GAS2L1, DNA2, PRKD1, RAD50, CDK6, IL12B, RPA2, MOS, CTDSPL, CDK5, SMAD3, CDK9, RREB1, HLA-G, NANOGP8, PAX6, IL2, RAD21, NCKAP1L, F3, GML, CYBA, TRIM32, AREG, LRP2, DLG1, GNRH1, CDK2AP2, RASAL3, SHH, GATA6, HOOK3, WNT5A, CTC1, RICTOR, HIF1A, MAEA, TFDP2, CHRNB2, ACTR1A, TNFRSF13B, MAPK14, BTG2, DCUN1D3, APLNR, GLI3, CHEK2, AGER, HAUS1, APELA, AIF1, KLK8, EML1, NCAPH, CD320, WNT3A, CCNK, TUBB4A, NOG, CNOT10, GPAM, MCMDC2, ANKRD17, CDC7, MYOD1, TNFRSF13C, FGFR2, IGFBP2, ANAPC5, CX3CL1, CARM1, OTP, PRDM7, ARPP19, CFLAR

Column: 41598_2022_12610_MOESM2_ESM.xlsx-Supplementary_Table_S9-Unnamed_25
Caption: of patients in the BKT cohort are shown in Table 1 and Supplementary Table **S1**  Supplementary Tables
Genes (93): PRKD2, MRGPRX2, M1AP, LGALS9B, CLCF1, PAX7, CHEK1, IL2, SFN, DUSP10, SDCCAG8, KIF20A, BUB1, PRDM7, ABCC4, SHOX2, IL4, IL15, PLK3, NME6, ARID3A, LYN, CLEC4G, NELL1, LCMT1, OPTN, GDF11, BAX, TPR, BRCA2, RUNX1, STAT3, ASPM, VASH1, AKT2, STAT1, CDC25A, FGF2, SPO11, ECM1, KHDRBS1, MSX1, VEGFC, TIRAP, CTNNB1, TUBB4B, DYRK3, CDKN2B, KDM2B, ZNF385A, NR1D1, CLC, TLR9, CENPF, FGF20, GPR183, ALOX12, CDKN1A, RPS3, SHOC1, GMNN, ELANE, CGRRF1, NEDD1, TYMS, CDK7, E2F1, MYB, LEPR, E2F7, WAPL, DOCK7, FBLN1, PHOX2B, HMGB2, CD209, PDCD2, DNMT1, SLURP1, FGFBP1, LGALS9C, ECD, WNT5A, ZNF335, BTN2A2, EMX1, EREG, BMP10, FBXO5, IGFBP5, CDKN1B, MAD2L2, RACGAP1

Column: 41598_2022_12610_MOESM2_ESM.xlsx-Supplementary_Table_S9-Unnamed_26
Caption: of patients in the BKT cohort are shown in Table 1 and Supplementary Table **S1**  Supplementary Tables
Genes (91): CHRD, NPR3, STAT5B, YAF2, LTA, FLT1, DUSP1, CIT, NDC80, PCNA, IL2RA, TMIGD2, GLI1, ABL1, SIX1, DIXDC1, CDKN1A, RPL23, NACC2, PPP1R16B, CTPS1, HIF1A, MSTN, NOTCH1, PHB2, CDC25B, CDT1, CDK2AP2, PEX2, RGCC, IHH, AKT1, SIRT6, MTBP, MSX2, CNTRL, ELN, SASH3, DAGLB, FCRL3, MDM2, EMX2, ILK, RAD9B, FGFR1, ADAM17, MIF, TBX1, RAB11A, PLK3, PPARD, HNRNPU, MTOR, GATA2, CD274, EVI2B, FZD3, E2F2, CARM1, PTPRK, CD34, PLK2, EFNB1, CCNO, TRIB1, SPRY1, FN1, IL5, HUS1B, MDK, EGFR, AGT, PSMB11, STAT6, CDKN2C, SYK, CGREF1, XRCC3, CDK6, DMRTA2, BUB1B, IL10, FEM1B, CDKN1C, HLA-DMB, GATA6, ANAPC11, MEIOB, DMC1, HFM1, BTN2A2

Column: 41598_2022_12610_MOESM2_ESM.xlsx-Supplementary_Table_S9-Unnamed_27
Caption: of patients in the BKT cohort are shown in Table 1 and Supplementary Table **S1**  Supplementary Tables
Genes (90): WNT5A, MYB, EME1, LYN, GJA1, ZEB1, RBPJ, APLN, DBF4, CDKN2D, SHH, RIDA, SART3, CDKN2A, ASCL1, BMP2, NUDT16, TNFRSF21, IL12B, ASZ1, CDKN2C, TGFBR2, CDKN1B, DMRT1, ANKRD31, GML, ZMPSTE24, RRAGA, HUS1B, PELI1, GATA2, E2F1, MORC3, VEGFD, SULF1, EGR3, FGF2, ANAPC10, ATRAID, AIF1, BABAM1, CCNB1, FAP, STOX1, GLI1, PSMD14, DDX39B, MEF2C, CHEK2, OVOL2, LDLRAP1, PLK1, IL2RA, IL7, ATXN1L, SPRY2, TNFSF9, MDK, JAK2, FOXO4, RBM14, EREG, ID4, AKAP9, PDCD10, DCUN1D3, CDC45, NUMB, GSTP1, EPHB1, E2F3, TOPBP1, PTPRC, TUBGCP5, RTF2, TNFRSF13C, COX17, NPPC, OCSTAMP, HBEGF, DISC1, CDH13, CENPF, E2F7, CDC25C, HLA-DPA1, PLAG1, SFRP1, TPR, IRS2

Column: 41598_2022_12610_MOESM2_ESM.xlsx-Supplementary_Table_S9-Unnamed_28
Caption: of patients in the BKT cohort are shown in Table 1 and Supplementary Table **S1**  Supplementary Tables
Genes (88): SOX15, PLK3, FGF8, CHEK1, NCKAP1L, SPDL1, FABP7, PLRG1, VASH1, GLI1, MRE11, SLC39A10, IL12RB1, KLHDC3, SKA1, LTBP3, PLXNB1, RCC1, SYCE2, WNT3A, FADD, CNOT7, TTK, HLA-DPB1, CDKN1A, JARID2, NPR2, NSMCE2, CD55, CDKN2D, RNASEH2B, ZNF703, BMP4, CDKN1B, SKI, PTPRU, PSMA8, BMP10, AGO4, CSF1, NDC80, CLC, SRSF6, CDK2, NAP1L1, SFN, LILRB2, KCNA1, TGFBR2, PLA2G2E, NOTCH1, KLF11, PHOX2B, IL10, TNFSF4, E2F4, S1PR1, THBS1, GADD45A, NPM2, RTEL1, CDKN2B, FOXP2, PTTG2, ERBB2, CX3CL1, PLK2, FGF10, JUN, NOTCH2, ACTR1B, CTDSPL, FOSL2, NOX1, PPP1CC, EPO, MYC, IFT172, CDCA5, PHB2, SPRY1, SIX3, TAF1L, FGF13, GPNMB, GDF2, LSM11, AKT1

Column: 41598_2022_12610_MOESM2_ESM.xlsx-Supplementary_Table_S9-Unnamed_29
Caption: of patients in the BKT cohort are shown in Table 1 and Supplementary Table **S1**  Supplementary Tables
Genes (83): POLE3, CLU, DLG1, HLA-E, PRMT1, OSR2, FOXN3, PLK2, BCL11B, CSNK1D, WEE2, FLT1, MLH3, ARID3A, MEGF10, ACTR1A, PIM1, REG3A, NUMBL, NOTCH1, BMP7, CDK5RAP2, ZNF268, FGF10, GHSR, GLI1, MDK, HSPD1, HLA-G, CDK7, IL18, ZPR1, CDK2AP2, ERN1, EIF2AK2, TICAM1, CDKN3, FGFR1, GATA3, PTPRC, IDO1, UBXN2B, KMT2E, EDN1, ZNF335, KCNK2, FEN1, DNAJA2, PLK5, IL13, PHB2, FTH1, GLI2, SPRY2, TNFSF11, XRCC3, PRKCH, SLC26A8, VPS4B, VEGFA, NBN, RGCC, FOXP1, STAG1, WDR76, CCR2, EME2, FOXE3, CDKN2C, TSPAN32, GPNMB, TUBB4A, CCL2, PIM2, TP53, TERB2, DAGLB, MAD2L2, AKT1, NDUFS4, CIT, SMARCD3, CDK3

Column: 41598_2022_12610_MOESM2_ESM.xlsx-Supplementary_Table_S9-Unnamed_30
Caption: of patients in the BKT cohort are shown in Table 1 and Supplementary Table **S1**  Supplementary Tables
Genes (84): HMGB1, GLI3, EYA1, TAFA1, NPM2, IFNE, CDKN2D, CNOT7, GNAI2, CNOT1, IL21, OVOL1, FAM107A, FGFR1, FGF8, MAPRE1, WNT16, ZAP70, DDR2, CENPX, E2F1, CDK1, CDKN1C, BTRC, CKS2, LSM11, RC3H1, NKX2-8, CSNK1E, FGFR2, WNT2, BMPR1A, CEP43, TMOD3, CDT1, SMO, TMIGD2, CDK8, CDC73, MAD2L2, PRKCI, TCIRG1, SGK2, CDK4, DMRTA2, ATOH8, EP300, EME1, RIOK2, CLEC4G, ARG1, FGF2, BTG3, LRG1, ANGPT1, OPTN, ZMPSTE24, CDKN1A, PPARG, MAPK1, AGER, EGFR, POLA1, INPP5D, FLT3LG, DNA2, UHRF2, BCL2, ZEB2, GAS6, MAJIN, CARM1, SULF1, MEF2C, ZNF207, CCNA1, E2F7, SNAI2, ATM, PAX6, WDR6, TUBB4B, ANG, MEPCE

Column: 41598_2022_12610_MOESM2_ESM.xlsx-Supplementary_Table_S9-Unnamed_31
Caption: of patients in the BKT cohort are shown in Table 1 and Supplementary Table **S1**  Supplementary Tables
Genes (83): IFNA1, JAML, FZR1, ICOSLG, CHEK2, LYN, RBPJ, F3, MED25, BTN2A2, ERCC1, CCNE1, CDKN2A, SHH, CDT1, FLT4, IHH, DOCK2, RASSF1, MEI4, PSME4, FOXN3, PCID2, HES1, POLD1, CCN2, TNFRSF14, TBX20, GNAI3, KIF14, CDC25A, PDGFA, ARID2, BCL2, TNN, ZFP36L1, ANAPC4, TOPBP1, NACC2, CKS1B, ORC1, ASCL1, MDM2, SOX10, IL23R, YAF2, TUBB4A, TDRD9, FOXM1, ARG2, NEK10, PAXBP1, FGF9, PRMT1, CENPF, CDK9, CDKN1B, CCL26, OCSTAMP, PRKG1, CARM1, FGF13, CDH13, ARID3A, TINF2, FBXO4, RRAGB, CNOT1, WNT5A, LGALS9, CDON, PYGO2, GNAI2, PTN, SMC5, SMO, TERB1, E2F4, USP44, KASH5, EMC10, FOXG1, PPARD

Column: 41598_2022_12610_MOESM2_ESM.xlsx-Supplementary_Table_S9-Unnamed_32
Caption: of patients in the BKT cohort are shown in Table 1 and Supplementary Table **S1**  Supplementary Tables
Genes (78): HMGCR, CDKN3, AKAP8, MEF2C, KLF9, CLCF1, HIF1A, CDC25B, CDKN2B, ANXA1, CR2, JAK2, CUL4A, CDC6, FIGNL1, SOX9, LGALS9, SKI, EP300, NAMPT, PLCB1, UBD, AKAP9, CNTD1, CHEK2, MEIOC, HORMAD2, RAPGEF1, CHEK1, CNOT6L, PTTG2, TP53, BCL6, MRNIP, CKS2, PSMB11, CCR3, PITX3, CDKN1A, IL2, CDKN1C, EFNB1, PDE3A, E2F7, DCTN1, TEX14, FGFR2, DAB2IP, PTEN, IFNA2, MAD1L1, ANAPC10, RRP8, NF1, AIF1, SIRT6, KDM1A, RIPK2, SMARCD3, WNT11, ECD, STOX1, ERCC4, PARP10, CEP250, MDM4, CTLA4, PSME3, DUSP1, TUBB4B, IGF1, NUPR1, CLASP1, ID2, MED1, FGFR1, SIRT1, POLD2

Column: 41598_2022_12610_MOESM2_ESM.xlsx-Supplementary_Table_S9-Unnamed_33
Caption: of patients in the BKT cohort are shown in Table 1 and Supplementary Table **S1**  Supplementary Tables
Genes (81): EZH2, VEGFA, CTNNB1, STAT1, IFNA4, CNOT10, CDK2, MDM2, TP53INP1, YAP1, FANCD2, CHEK2, CDK5, PAWR, FZR1, FGFR2, PDGFB, CDKN2C, MRGPRX2, TOB1, CNOT6L, CDK2AP2, PSMG2, KLHL18, APEX1, GDF2, CYP1A1, PLRG1, INSM1, HIF1A, FGF1, CSF1, SMO, IL2RA, M1AP, GSTP1, HMOX1, USP44, E2F1, PLK2, THOC5, BMPR1A, ASCL2, IGF2, CCDC88B, SOX10, AKR1B1, AIF1, CDC25C, BTN2A2, DYNC1H1, YTHDF2, PHB2, CD3E, STAG1, POLE, MTOR, ITGB3BP, FOXN3, DCUN1D3, UHRF2, HMGB1, TGM1, DLL4, MEI1, CHRD, FERMT1, RNF212, BST1, LILRB2, ELANE, JARID2, OTP, CEP120, MIF, MUC1, DCTN2, NDC80, KDF1, SFRP1, NOTCH1
